Gene lists read by software from the paper's tables and supplementary files (Rummagene). Names were converted to human gene symbols, whatever the organism studied; row order is not kept.

Genes (9): RPS24 RPS23 RPS25 RPS5 FAU RPS17 RPS21 RPS29 RPS26
Column: jp5c03312_si_001.pdf-0-S3

Paper: PMC12498501
